Source: Rummagene, which extracts columns of genes from supplementary tables. Genes are given as human symbols even where the study used another organism, and not in the table's order.

Genes (5): BRAF, MAP2K1, PTPN11, RIT1, SOS1
Column: 13023_2021_Article_2122.nxml--Gene
Caption: Table **2**  Patient’s bleeding score, clotting factor and aggregation dataVIISOS1PTPN11BRAFMAP2K1RIT1

Paper: PMC8638204
